Paper: PMC9886283 (part 212 of 238)
Gene lists read by software from the paper's tables and supplementary files (Rummagene). Names were converted to human gene symbols, whatever the organism studied; row order is not kept.

Column: Table1.XLSX-target_module_dn_symbol-Unnamed_175
Caption: Click here for additional data file
Genes (2495): AAAS AAR2 AATF ABCA1 ABCC2 ABCC6 ABCD2 ABCF2 ABHD10 ABHD11 ABI1 ABITRAM ABLIM3 ACACA ACADVL ACAT1 ACBD3 ACD ACKR4 ACLY ACOT8 ACOT9 ACOX2 ACP1 ACSF2 ACTMAP ACTN1 ACTR1B ACTR3B ACTR8 ACVRL1 ACYP1 ADAM19 ADAM23 ADAM30 ADAMTS6 ADAMTSL2 ADAMTSL4 ADAP2 ADCY2 ADCY8 ADD1 ADGRA3 ADGRB1 ADGRB3 ADGRG2 ADGRL2 ADGRL4 ADH5 ADI1 ADIPOR1 ADISSP ADK ADM2 ADO ADPRH ADRB1 ADTRP AFAP1 AFG3L2 AGBL5 AGFG1 AGFG2 AGO1 AGO3 AHDC1 AIFM1 AIMP1 AK1 AK2 AKAP1 AKAP10 AKAP5 AKAP7 AKR1A1 AKR1B1 AKR7A2 ALDH1A2 ALDH1B1 ALDH3B1 ALDH5A1 ALDH9A1 ALDOA ALOX12 ALOXE3 ALPK1 AMBRA1 AMD1 AMIGO2 AMOTL2 AMPD1 AMPH ANAPC10 ANAPC5 ANKH ANKRA2 ANKRD1 ANKRD12 ANKRD6 ANO10 ANO2 ANP32A ANP32B ANP32E ANXA11 ANXA3 ANXA4 ANXA6 ANXA7 AP1AR AP1G1 AP1G2 AP1M2 AP1S1 AP3B1 AP3D1 AP5Z1 APBB1 APC APLNR APOBR APOL1 APOM APPBP2 APPL2 APTX ARC ARF1 ARFIP1 ARHGAP24 ARHGAP26 ARHGAP44 ARHGEF15 ARHGEF4 ARHGEF6 ARID3B ARIH2 ARL2BP ARL4C ARL4D ARL6IP1 ARL6IP4 ARMCX2 ARMCX4 ARMCX5 ARMCX6 ARPC3 ARPC5 ARPP19 ARPP21 ARRB2 ARSJ ASAH1 ASAP2 ASCC3 ASF1B ASH1L ASPH ASPM ASPSCR1 ASRGL1 ASTE1 ASXL2 ATAD2 ATAD2B ATAD3A ATF1 ATF4 ATF6 ATG2B ATOSB ATOX1 ATP2B2 ATP2B3 ATP5F1A ATP5F1B ATP5F1C ATP5F1D ATP5MC1 ATP5MC2 ATP5MC3 ATP5ME ATP5MG ATP6AP1 ATP6AP2 ATP6V1B2 ATP6V1D ATRNL1 AURKA AURKB AVEN AVPR1A AZGP1 B3GNT3 B4GAT1 B9D1 BACH1 BACH2 BAD BAG3 BANF1 BANP BARD1 BASP1 BATF3 BAX BBIP1 BBLN BBS9 BCAM BCAN BCAR3 BCLAF1 BCOR BECN1 BEX3 BEX4 BHLHE41 BICDL1 BIN1 BIRC2 BIRC5 BLM BLVRA BMAL1 BMAL2 BMI1 BMP2K BMPR2 BNC1 BNC2 BNIP3 BNIP3L BOP1 BRCA2 BRCC3 BRD4 BRINP1 BRINP3 BRMS1 BRSK2 BRWD1 BSN BSPRY BTAF1 BTBD2 BTG2 BTG3 BUB1B BUB3 BUD23 BUD31 BZW1 C11orf24 C1GALT1 C1QBP C1QTNF1 C1orf159 C1orf174 C1orf50 C2 C21orf91 C2CD5 C2orf72 C5 C5AR1 C5orf15 C6 C8orf33 CA11 CA14 CA5B CA8 CA9 CAB39 CACNA1D CACNA2D1 CACNB3 CACNB4 CACNG2 CACNG3 CALB2 CALCRL CALD1 CALR CALU CAMK1D CAMKV CAMSAP1 CAMTA2 CANT1 CAPN11 CAPN2 CAPNS1 CAPZA2 CARD14 CARHSP1 CASP5 CASQ1 CASS4 CBFB CBR1 CBX1 CBX3 CBX5 CC2D1A CCDC28B CCDC51 CCDC59 CCDC6 CCDC68 CCDC91 CCHCR1 CCL20 CCL22 CCL5 CCN4 CCNA2 CCNB1 CCNB2 CCNG1 CCNG2 CCNH CCR5 CCRL2 CCS CCSER2 CCT3 CCT4 CCT5 CCT6B CCT8 CD163 CD1E CD226 CD300A CD300C CD320 CD40 CD53 CD59 CD81 CD8A CD93 CD99 CDADC1 CDC14A CDC20 CDC25A CDC25B CDC25C CDC27 CDC42 CDC42EP2 CDC45 CDCA3 CDH2 CDH22 CDH5 CDIP1 CDK18 CDK2 CDK4 CDK5 CDK5R2 CDK5RAP2 CDK5RAP3 CDK7 CDK8 CDKL2 CDKN1A CDKN3 CDO1 CDON CEBPG CELSR2 CENPF CENPI CENPM CENPN CENPU CEP162 CEP295 CEP55 CEP57 CEP76 CEP85 CERK CES2 CETN2 CFAP46 CGREF1 CHAC1 CHD9 CHERP CHI3L1 CHKB CHL1 CHM CHMP1A CHMP1B CHMP2B CHMP4A CHMP7 CHPT1 CHST1 CHST2 CHST7 CHSY1 CHTOP CIAO3 CILK1 CIRBP CKAP5 CKB CKMT2 CKS1B CLCA2 CLCN6 CLCN7 CLDN3 CLDND1 CLEC10A CLEC1A CLEC5A CLIC1 CLIC4 CLIC5 CLPB CLPTM1 CLTC CLTCL1 CNDP2 CNGA1 CNIH4 CNKSR2 CNNM2 CNOT1 CNOT2 CNOT4 CNOT7 CNPY2 CNTN2 CNTNAP1 COA4 COASY COG4 COG5 COIL COL4A2 COL6A1 COLQ COMMD10 COMMD3 COMMD4 COMMD8 COPB1 COPE COPS2 COPS6 COQ10B COQ2 CORO2A CORO2B COTL1 COX11 COX15 COX4I1 COX5A COX5B COX6A1 COX6B1 COX7B COX7C COX8A CPA3 CPE CPEB3 CPLANE1 CPSF1 CPSF6 CR1 CRABP1 CRABP2 CRB1 CREBBP CREBL2 CRELD1 CRHR1 CRIP2 CRISP3 CROCC CRTC3 CRYBG2 CRYBG3 CRYZL1 CS CSAD CSDC2 CSE1L CSF1R CSGALNACT2 CSK CSNK2A2 CSPG4 CSRNP2 CSRP1 CSTB CSTF2 CSTPP1 CTAGE9 CTBP1 CTBS CTCF CTDNEP1 CTDSP1 CTF1 CTLA4 CTNNBIP1 CTNND1 CTPS1 CTR9 CTSC CTSE CTSL CUEDC2 CUL4B CWH43 CXCL10 CXCL14 CXXC1 CYB5A CYB5R3 CYBA CYFIP2 CYP1B1 CYP2J2 CYP2R1 CYP51A1 CYTH4 CYTIP DAG1 DALRD3 DAPP1 DARS1 DBF4 DBF4B DBI DBT DCAF1 DCAF15 DCAF17 DCK DCLK2 DCLRE1A DCN DCPS DCTD DCX DCXR DDAH2 DDIT3 DDX1 DDX11 DDX39A DDX42 DDX47 DDX50 DENND1B DENND2A DENND4A DENR DERA DES DESI1 DESI2 DGCR2 DGKG DGUOK DHCR24 DHCR7 DHDDS DHX15 DHX16 DHX35 DHX58 DIMT1 DIPK1A DIPK2B DLD DLGAP1 DLGAP4 DLK2 DLST DLX5 DMAC2L DMTN DNAH17 DNAH6 DNAI4 DNAJA1 DNAJA2 DNAJB1 DNAJB14 DNAJB5 DNAJC10 DNAJC17 DNAJC28 DNAJC9 DNAL4 DNM1L DOCK3 DOK3 DPM1 DPM2 DPY19L4 DPYD DRAP1 DRC11 DRG1 DROSHA DSC3 DSCC1 DTNA DTNB DTYMK DUSP11 DUSP14 DUSP26 DUSP3 DYNLRB1 DYRK4 EBP ECHS1 ECI2 ECM2 ECPAS EDAR EDEM1 EDN1 EEF1AKMT3 EEF1D EEIG1 EFCAB11 EFCAB14 EFNB1 EFR3A EFR3B EGFL6 EGFL7 EGFR EHD3 EHMT2 EIF2B2 EIF2B5 EIF2S2 EIF3F EIF3H EIF3I EIF3M EIF4A1 EIF4A3 EIF4B EIF4EBP1 EIF4ENIF1 EIF4G1 EIF4G3 EIF4H EIF5 EIF5A2 ELAC2 ELAVL3 ELK1 ELOVL1 ELP1 EMC1 EMC2 EMC6 EMC7 EMC8 EMCN EMP3 ENDOG ENOPH1 ENPEP ENTR1 ENY2 EP300 EPB41L1 EPB41L2 EPHA4 EPOR EPS8L2 ERCC6L ERG28 ERGIC3 ERH ERICH1 ERN1 ERO1B ESM1 ESPL1 ESRRG ETAA1 ETFB ETFDH ETNK1 ETS1 EXOG EXOSC8 EXOSC9 EXT1 EXTL2 EZH2 EZR F8 FABP5 FAIM2 FAM107A FAM110B FAM111A FAM162A FAM216A FAM222B FAM50A FAM50B FANCG FARP1 FAT1 FAU FBLN5 FBN1 FBP1 FBXL18 FBXL4 FBXO2 FBXO21 FBXO34 FBXO38 FCGR2B FCHO1 FCN1 FCRL2 FEN1 FEZF2 FFAR3 FGD2 FGD6 FGF13 FGF14 FGF5 FGF7 FH FHIP2B FHIT FHL2 FIBP FICD FIRRM FIS1 FJX1 FKBP11 FKRP FLRT2 FLT1 FLVCR2 FMO1 FMR1 FNDC3B FOLR1 FOS FOSL1 FOSL2 FOXC2 FOXF1 FOXL2 FRG1 FRK FRMPD4 FSTL3 FTL FTSJ1 FUBP1 FUT1 FUT9 FXR1 FXYD3 FXYD7 FZD9 G0S2 G3BP1 G3BP2 GAB1 GABPA GABRA4 GABRD GADD45GIP1 GAK GALE GALK1 GALNS GALNT10 GANAB GAS1 GAS2 GASK1B GBF1 GBX2 GCAT GCDH GCNT3 GDAP2 GDE1 GDF15 GDPD2 GEMIN4 GFPT1 GFRA2 GFUS GGCX GID8 GINS1 GINS2 GIPC1 GLB1 GLI3 GLOD4 GLRX5 GLS GLT8D1 GLT8D2 GLUL GM2A GMDS GMNN GNA14 GNAI2 GNAL GNAS GNB2 GNB5 GNE GNL2 GNL3 GNL3L GNPDA1 GNS GOLGA5 GOLPH3 GOLPH3L GPALPP1 GPATCH3 GPC4 GPD2 GPI GPLD1 GPN1 GPNMB GPR157 GPR20 GPR63 GPR65 GPR85 GPRASP1 GPS1 GPX1 GPX4 GRAP GRB10 GRIA3 GRIK4 GRIN2C GRK3 GRK5 GRM3 GRPEL1 GRTP1 GRWD1 GSAP GSDMB GSDME GSS GSTA3 GSTM4 GSTM5 GTF2E1 GTF2E2 GTF2H5 GTF3A GTF3C1 GTF3C2 GTPBP4 GTSE1 GYG2 GYS2 GZMM H1-2 H2AX H2BC11 H2BC21 HACD1 HACD3 HADH HAPLN2 HARS2 HAT1 HDAC1 HDAC11 HDAC2 HDAC9 HDDC2 HDGFL3 HEATR1 HEBP2 HECA HELLS HERC1 HERC3 HERC4 HERC5 HES2 HEY1 HGS HHAT HIF1AN HIF3A HIGD2A HJURP HK1 HK2 HLA-C HLA-DOB HLA-DQA1 HLA-DRA HLA-E HMG20A HMG20B HMGB3 HMGCS1 HMGN4 HMMR HNRNPA0 HNRNPAB HNRNPD HNRNPF HNRNPUL1 HOXA2 HOXA3 HOXC10 HOXD9 HPN HPSE2 HRAS HRH3 HROB HS6ST1 HSD17B10 HSD17B11 HSD17B12 HSD17B4 HSD17B7 HSDL2 HSF2 HSF4 HSPA14 HSPA4L HSPA8 HSPB1 HSPBP1 HSPD1 HSPE1 HTATSF1 HTR1E HTRA2 IARS1 IARS2 IBTK ICAM5 ICOSLG ID4 IDH1 IDH3B IDI1 IDO1 IDS IER3 IER5 IFT25 IGF2R IGFBP2 IGFBP3 IGSF9B IKZF3 IL10 IL17B IL17RB IL1R1 IL21R IL36G IL36R IL3RA ILF3 ILK IMP3 IMPA2 INA INCENP INF2 INO80B INPP1 INTS1 INTS15 INTS5 IPO13 IPO5 IQSEC3 IRF6 ISOC1 ITCH ITGA1 ITGA5 ITGA8 ITGA9 ITGAE ITGAL ITGAX ITGB1 ITGB3BP ITGB4 ITIH3 ITM2B ITSN2 JAG1 JAK3 JMJD1C JMJD4 JMJD6 JOSD1 JPT1 JUND KANSL1L KANSL2 KAT2B KAT6A KATNBL1 KAZALD1 KBTBD11 KCNA1 KCNA5 KCNC1 KCND2 KCNE4 KCNH2 KCNH6 KCNIP2 KCNJ10 KCNJ6 KCNK10 KCNK15 KCNMB1 KCNMB2 KCNN1 KCNQ2 KCTD13 KCTD2 KCTD5 KDELR2 KDM2A KDM4A KDM4B KDM4D KDSR KEAP1 KHDRBS1 KHDRBS2 KIAA0319 KIAA1549L KIF11 KIF14 KIF15 KIF18B KIF20A KIF21B KIF23 KIF2C KIN KITLG KLC1 KLF10 KLF13 KLHDC10 KLHDC3 KLHDC4 KLHL4 KLK7 KLRF1 KMO KMT2B KPNA2 KPNA5 KRT18 KRT19 KRT32 KRT75 KRT8 KTN1 L3MBTL1 LAG3 LAMB1 LAMC1 LAMP1 LAMP3 LARP4 LARP4B LARS1 LATS1 LBR LCOR LDAH LDB1 LDHA LEMD3 LEPR LEPROTL1 LGALS8 LGI1 LGMN LHPP LIG1 LILRB4 LIN37 LIN7A LIN7B LIPA LIPG LITAF LMAN2 LMCD1 LMNB2 LMO1 LMTK1 LOXL1 LRBA LRP1 LRP10 LRP2 LRP3 LRP6 LRPAP1 LRRC1 LRRC14 LRRC49 LRRC59 LRRTM4 LSM14B LSM2 LSM3 LSM4 LSM5 LSM8 LSS LTBP3 LUC7L3 LXN LY6D LY6G6C LY6H LYPLA1 LYRM1 MACROD1 MACROH2A1 MAK16 MALT1 MAN2A1 MAN2C1 MAP1A MAP2K3 MAP2K6 MAP3K12 MAP3K3 MAP4K3 MAP4K4 MAP4K5 MAP7D1 MAPK1 MAPK11 MAPK7 MAPK8 MAPK8IP2 MAPK9 MAPKAPK2 MAPKAPK3 MAPRE3 MARK2 MAST1 MAT2A MATCAP2 MAVS MAZ MBD1 MBD2 MBOAT7 MBTD1 MC4R MCF2L MCM2 MCM5 MCM7 MCRS1 MCTP2 MCUR1 MDH1 MDH2 ME1 ME2 MEAK7 MED1 MED14 MED15 MED24 MED9 MELK MEN1 METRN METTL17 MEX3C MEX3D MFNG MGAT1 MGAT2 MGAT4B MGAT4C MGST2 MICAL2 MICALL2 MICU1 MID2 MINK1 MIOS MIS18A MKI67 MKRN2 MLEC MLF1 MLH1 MLLT3 MLST8 MLX MMACHC MMP19 MMP2 MMP24 MOAP1 MORF4L1 MOSPD1 MOXD1 MPC2 MPDU1 MPI MPRIP MPV17 MPZL1 MRE11 MRFAP1L1 MRPL13 MRPL17 MRPL23 MRPL24 MRPL42 MRPL46 MRPL48 MRPS11 MRPS12 MRPS28 MRPS30 MRPS34 MRPS35 MRPS7 MS4A1 MS4A4A MS4A6A MSH6 MSL3 MSN MST1R MT2A MTCH2 MTDH MTERF3 MTFR1 MTG1 MTHFD1 MTHFD2 MTMR2 MTMR4 MTSS2 MUTYH MVD MX2 MXD1 MXD3 MXRA7 MYC MYCBP MYCL MYF5 MYH14 MYL12B MYL4 MYL5 MYL6B MYL9 MYLK3 MYO16 MYO1F MYT1 MZT2A N4BP1 N4BP2L1 N4BP2L2 NAAA NAALADL1 NACA NAE1 NALF2 NANS NAP1L1 NAP1L4 NARS1 NASP NBR1 NCAM2 NCAPG NCAPG2 NCAPH NCAPH2 NCBP3 NCDN NCF2 NCKIPSD NCOA2 NCOA3 NCOA4 NDC1 NDC80 NDOR1 NDRG1 NDUFA8 NDUFA9 NDUFAF1 NDUFAF3 NDUFAF4 NDUFB1 NDUFB2 NDUFB3 NDUFB4 NDUFC1 NDUFS1 NDUFS3 NDUFS4 NEB NECAB3 NECAP1 NECAP2 NECTIN1 NEDD4 NEK1 NEK2 NEK7 NEMF NENF NET1 NEU1 NEU3 NEUROD2 NFE2L1 NFE2L3 NFIB NFKBIA NFS1 NFYB NHLH2 NHP2 NINJ2 NIP7 NIPSNAP1 NIPSNAP3B NIT1 NKX3-1 NLRP1 NMD3 NME4 NMT1 NMU NNAT NNMT NOAZFP NOD1 NOL11 NOL4 NOP16 NOP56 NOSIP NOTCH2 NOTCH4 NPAT NPC2 NPEPPS NPHP4 NPLOC4 NPM3 NPTX2 NPY NQO1 NR0B2 NR2F6 NRBF2 NRDC NRDE2 NRIP1 NRL NRXN1 NSD3 NT5DC2 NT5E NT5M NUBP2 NUCKS1 NUDT1 NUDT15 NUDT2 NUDT6 NUDT9 NUP107 NUP133 NUP188 NUP37 NUP42 NUP50 NUP54 NUP88 NUP93 NUSAP1 NVL OCA2 ODC1 OGFRL1 OGN OLFML2B OLFML3 OMD OPLAH OR10H3 OR12D3 ORC3 ORC6 ORM1 ORMDL2 OSBPL10 OSBPL2 OSBPL8 OSBPL9 OSGEPL1 OSGIN2 P2RX1 P4HB PABPC1 PACS2 PAF1 PAFAH1B1 PAFAH1B3 PAFAH2 PAK2 PALM PAM16 PANX1 PAOX PAPSS1 PAQR3 PARG PARP2 PATJ PATZ1 PAX8 PBK PCBD1 PCBP4 PCCB PCDH12 PCDH8 PCGF2 PCGF3 PCLAF PCNA PCNT PCNX2 PCSK2 PCYOX1 PCYOX1L PCYT1A PCYT1B PDCD5 PDE1C PDE2A PDE4A PDE4D PDE5A PDGFRB PDHA1 PDHB PDHX PDIA3 PDIA5 PDK2 PDLIM1 PDLIM4 PDPR PDS5A PDXK PDZD7 PEBP1 PEF1 PEG10 PEG3 PELI1 PELI2 PEPD PEX14 PEX3 PFAS PFDN5 PFDN6 PFKFB1 PFKFB2 PFKFB4 PFKL PFKP PGAM1 PGAP1 PGAP3 PGAP6 PGD PGK1 PGM5 PGRMC1 PHC3 PHF20L1 PHF7 PHGDH PHKG1 PHKG2 PHLDB1 PHYH PI4KA PIAS2 PIGB PIGK PIGO PIK3R4 PINK1 PIP5K1A PITRM1 PITX1 PKM PKNOX1 PLA2G15 PLA2G4A PLA2R1 PLAT PLBD1 PLCB4 PLCG2 PLEC PLEKHA2 PLEKHA5 PLEKHG6 PLEKHM1 PLEKHO1 PLK2 PLK4 PLP2 PLPBP PLPPR4 PLS3 PNKP PNN PNRC1 POF1B POLA2 POLD1 POLDIP2 POLE2 POLG2 POLQ POLR1E POLR1F POLR2D POLR2F POLR2G POLR2H POLR2I POLR2L POLR3B POLR3D POLR3E POLR3K POP5 POP7 POU2AF1 POU3F3 PPA1 PPA2 PPARA PPIA PPIE PPIH PPIP5K1 PPM1A PPM1F PPM1H PPP1CC PPP1R12A PPP1R13L PPP1R15A PPP1R17 PPP1R1A PPP1R26 PPP1R3A PPP2CA PPP2R1A PPP2R2B PPP2R5A PPP2R5C PPP3CA PPP4C PPP4R1 PPP4R2 PPP4R3A PPP5C PPP6C PPP6R2 PPRC1 PRC1 PRDX3 PRDX4 PRELP PREPL PRICKLE3 PRIM2 PRKAA2 PRKACA PRKAG1 PRKAG2 PRKCA PRKCG PRKCI PRKCQ PRKG1 PRKRIP1 PRMT1 PRMT5 PRODH PRORP PROZ PRPF19 PRPF31 PRPF4 PRPF8 PRPS1 PRPS2 PRR36 PRR5L PRR7 PRRX2 PRSS16 PSAP PSAT1 PSKH1 PSMA3 PSMB1 PSMB2 PSMB3 PSMB4 PSMB7 PSMC1 PSMC3 PSMC3IP PSMC4 PSMC5 PSMC6 PSMD12 PSMD4 PSMD5 PSMD9 PSME2 PSME3 PSMG1 PSMG2 PTBP3 PTCD3 PTDSS1 PTER PTGDR PTGES2 PTGIR PTK7 PTN PTOV1 PTP4A3 PTPN1 PTPRB PTPRF PTRH2 PTTG1 PUF60 PUM1 PUM3 PXDN PXMP2 PYCR1 PYGO1 QDPR R3HDM1 RAB11A RAB11B RAB21 RAB27B RAB32 RAB36 RAB5A RAB5IF RAB6B RABEP1 RACGAP1 RAD51 RAD51D RAD52 RAE1 RAF1 RALB RALGPS1 RALY RAMP1 RAN RANBP2 RANBP6 RAPGEF4 RAPGEF5 RAPGEFL1 RASAL1 RASGRF1 RASGRP3 RBBP7 RBBP8 RBFOX1 RBFOX2 RBL1 RBL2 RBM10 RBM12B RBM14 RBM23 RBM4 RBM41 RBM42 RBM8A RBMX2 RCAN1 RCAN2 RCBTB2 RCC1L RCN1 RELA REPIN1 RERGL RETREG2 REXO4 RFC2 RFK RFX2 RFX3 RFX5 RFXANK RGCC RGP1 RGS7 RHBDF1 RHCE RHOBTB2 RHOT2 RIBC2 RIC3 RIF1 RITA1 RLN2 RMC1 RMDN3 RMND5B RNASE1 RNASEH1 RNASEH2A RNASEL RND2 RND3 RNF111 RNF115 RNF125 RNF128 RNF13 RNF19B RNF220 RNF7 RNF8 RNFT2 RNGTT RNH1 RNMT RNPEP RNPEPL1 ROCK1 ROR2 RPA2 RPIA RPL12 RPL13A RPL15 RPL17 RPL22 RPL23A RPL24 RPL26L1 RPL27 RPL27A RPL29 RPL3 RPL30 RPL31 RPL32 RPL34 RPL35 RPL36AL RPL4 RPL5 RPL6 RPL8 RPLP0 RPLP1 RPP30 RPRD2 RPS12 RPS13 RPS15A RPS19 RPS2 RPS23 RPS24 RPS27A RPS29 RPS3A RPS4X RPS4Y1 RPS6 RPS6KA1 RPS6KA4 RPS6KA6 RPS6KB1 RPS8 RPS9 RPSA RRAD RRP15 RRP1B RSRC1 RSRC2 RSU1 RTCB RTF1 RTN2 RTN3 RTP4 RTRAF RUBCN RUFY3 RUSF1 RUVBL1 RUVBL2 RXRA RXYLT1 RYBP RYR2 S100A13 S100A4 S100A5 S1PR1 S1PR5 SAC3D1 SAFB SAMD9 SAP130 SAP18 SBSPON SCAMP3 SCAND1 SCARB1 SCCPDH SCGB1D2 SCML1 SCN1A SCN1B SCN3A SCN8A SCNM1 SCNN1D SCP2 SCRN3 SDF4 SDHB SDHC SDHD SEC11A SEC13 SEC23A SEC23B SEC23IP SEC31A SEC61A1 SEC61B SECISBP2L SEH1L SEMA3A SEMA4D SEMA4G SENP3 SENP6 SENP7 SEPHS1 SEPHS2 SERBP1 SERF2 SERINC3 SERP1 SERPINA7 SERPINB1 SERPINB13 SERPINB6 SERPINB7 SET SETD3 SF3A1 SF3B5 SFMBT1 SFPQ SFRP4 SGCA SGCE SGF29 SGK2 SGPL1 SGSM2 SHARPIN SHB SHCBP1 SHLD2 SHMT2 SHOC2 SHQ1 SIAH2 SIDT2 SIGLEC7 SIGLEC9 SIGMAR1 SINHCAF SIRPA SIRT3 SIRT4 SIVA1 SKIC2 SKIC3 SKP1 SKP2 SLAMF1 SLC10A3 SLC11A1 SLC12A8 SLC16A6 SLC17A6 SLC1A5 SLC25A15 SLC25A6 SLC27A6 SLC29A1 SLC29A3 SLC2A11 SLC2A6 SLC2A9 SLC31A2 SLC35A2 SLC35B1 SLC35D1 SLC35F2 SLC37A1 SLC38A1 SLC38A6 SLC39A6 SLC3A2 SLC4A3 SLC4A8 SLC52A1 SLC5A6 SLC6A8 SLC6A9 SLC7A1 SLC7A10 SLC7A4 SLC7A7 SLC7A8 SLC8A1 SLC8A2 SLC8B1 SLC9A2 SLC9A7 SLCO1A2 SLCO3A1 SLCO4A1 SLF2 SLIRP SLITRK2 SLK SMAD2 SMAD5 SMARCA5 SMARCC1 SMARCC2 SMARCD1 SMARCD2 SMARCE1 SMC1A SMC4 SMG5 SMYD2 SNAP23 SNAPC3 SNAPC4 SNCB SNRNP40 SNRPA SNRPB SNRPD1 SNRPD3 SNRPE SNRPF SNRPG SNUPN SNX6 SOCS1 SOCS2 SOD1 SOD2 SORBS3 SORCS3 SOS1 SOSTDC1 SOX3 SP140L SP4 SPA17 SPARCL1 SPATA20 SPCS1 SPCS3 SPDEF SPDL1 SPG21 SPHK1 SPINT1 SPOCK3 SPON2 SPOP SPR SPTAN1 SPTBN4 SQSTM1 SRBD1 SRP54 SRP72 SRPRB SRPX SRSF3 SRSF4 SRSF7 SS18L2 SSPN SSR2 SSR4 SSRP1 SST SSX7 ST14 STAG1 STAMBP STARD5 STAT2 STAU1 STK17A STK25 STK39 STMN3 STON1 STRN STUB1 STX16 STX3 STX4 SUCLG2 SULT1A2 SUMO3 SUN2 SUPT5H SUPT7L SUPV3L1 SUZ12 SVEP1 SVIL SYNCRIP SYNDIG1 SYNRG SYPL1 SYT1 SYT13 SYT5 SZT2 TACC3 TADA3 TAF10 TAF11 TAF1B TAF4B TAF5 TAF5L TALDO1 TAPBPL TARBP2 TARS1 TASOR TAX1BP3 TBC1D15 TBC1D16 TBC1D4 TBCA TBCB TBCD TBL2 TBP TBR1 TBX1 TBX21 TBX6 TCAF1 TCEA2 TCEAL9 TCERG1 TCF7L2 TCN1 TCP1 TCP11L1 TDG TDP1 TDRD7 TDRKH TEAD4 TECR TEF TEFM TEKT2 TELO2 TENT4A TENT5A TEP1 TERT TESC TESK1 TEX10 TEX14 TFCP2L1 TFDP1 TFG TFRC TGFB1I1 TGFBR3 TGIF2 TGOLN2 TGS1 THAP11 THAP3 THAP4 THBD THBS3 THEM6 THOC1 THOC2 THOC7 TIAL1 TIE1 TIMCC TIMELESS TIMM13 TIMM17A TIMM9 TIPIN TK1 TKFC TKT TLCD3A TLE1 TLK1 TLK2 TLR6 TLR8 TM2D1 TM4SF1 TM7SF2 TM9SF2 TM9SF3 TMBIM4 TMBIM6 TMCC2 TMEFF1 TMEM106C TMEM109 TMEM123 TMEM140 TMEM158 TMEM187 TMEM248 TMEM258 TMEM35A TMEM38B TMEM43 TMEM50A TMEM59L TMEM70 TMEM9B TMPO TMSB10 TMX1 TMX4 TNFAIP2 TNFRSF10B TNFRSF10D TNFRSF1A TNFRSF21 TNFRSF9 TNFSF10 TNIP1 TNMD TNNI2 TNNT1 TNPO1 TNPO2 TOB2 TOMM20 TOMM34 TOP2A TOP3A TOP6BL TOPBP1 TP53 TP73 TPI1 TPPP TPRKB TPSB2 TPST2 TPX2 TRABD TRAF3IP2 TRAF3IP3 TRAF5 TRAK2 TRAPPC11 TRAPPC13 TRAT1 TRIAP1 TRIB3 TRIM13 TRIM15 TRIM22 TRIM27 TRIM28 TRIM29 TRIM37 TRIM38 TRIM45 TRIM46 TRIP13 TRMT13 TRMT1L TROAP TRPC4 TRPC6 TRPM1 TSC2 TSFM TSPAN14 TSPO TSPOAP1 TSPYL5 TSR1 TSR2 TTC13 TTC28 TTC33 TTI2 TTLL3 TTLL5 TTLL7 TUBA4A TUBB TUBB3 TUBB6 TUBG1 TUBG2 TUBGCP3 TUFM TUFT1 TULP3 TULP4 TUT7 TVP23B TXLNA TXN TXNRD3 TYMS U2AF1 U2AF2 U2SURP UAP1 UBA2 UBA3 UBA6 UBB UBE2D2 UBE2E1 UBE2I UBE2L6 UBE2M UBE2O UBE2S UBE3A UBL4A UBN1 UBOX5 UBR5 UBR7 UBXN1 UCHL3 UCP3 UEVLD UFD1 UGCG ULK1 UMPS UNC119B UNC50 UQCC1 UQCRC1 UQCRFS1 UQCRQ URM1 USH1C USO1 USP14 USP2 USP20 USP22 USP33 USP39 USP48 USP7 UTP11 UTP20 UXS1 VAC14 VAPA VAT1 VAV1 VAV2 VDAC1 VDAC2 VEGFA VEGFB VEGFC VEZF1 VHL VKORC1 VLDLR VPS26A VPS33A VPS37B VPS52 VPS8 VPS9D1 VRK2 VRK3 WASF2 WASHC3 WASHC4 WDCP WDR1 WDR19 WDR25 WDR3 WDR33 WDR43 WDR46 WDR62 WDR82 WHR1 WIPF1 WIPF2 WNT5B WWC1 WWOX XBP1 XCL1 XDH XPA XPO1 XPO6 XRCC1 XRCC5 YARS1 YBX3 YIF1A YIPF1 YIPF2 YIPF4 YLPM1 YME1L1 YPEL1 YTHDF1 YTHDF2 YTHDF3 ZBED8 ZBTB17 ZBTB25 ZBTB38 ZBTB39 ZBTB44 ZBTB7B ZC3H7A ZCWPW1 ZDHHC13 ZDHHC24 ZEB1 ZFAND3 ZFP30 ZFPM2 ZFR2 ZKSCAN3 ZKSCAN7 ZKSCAN8 ZMAT5 ZMPSTE24 ZNF112 ZNF117 ZNF140 ZNF146 ZNF154 ZNF217 ZNF22 ZNF224 ZNF225 ZNF254 ZNF264 ZNF32 ZNF331 ZNF337 ZNF34 ZNF384 ZNF391 ZNF408 ZNF423 ZNF473 ZNF500 ZNF512B ZNF557 ZNF672 ZNF7 ZNF706 ZNHIT3 ZNRD2 ZSCAN32 ZWINT ZYX
